Gene lists read by software from the paper's tables and supplementary files (Rummagene). Names were converted to human gene symbols, whatever the organism studied; row order is not kept.

Genes (7): ABCA12, B4GALNT4, CLSPN, FOXM1, PIK3R5, SIGLEC12, TMPRSS9
Column: 41598_2026_Article_35239.nxml-Table_1-id

Genes (6): ABCB8, CACNB2, COL11A1, LILRA2, NAV2, WDR90
Column: 41598_2026_Article_35239.nxml-Table_1-id_1

Genes (24): ATP7B, CDH23, CEP192, DISP1, DLG2, FOXM1, ITIH3, KDM4C, L3MBTL2, LILRA2, MACROD2, MAGEB3, MAN2A1, MIA3, MUC16, NAV2, OSER1, PBRM1, PDGFC, SIGLEC12, TMPRSS9, TSEN15, WDR41, WDR90
Column: 41598_2026_35239_MOESM1_ESM.docx-0-Gene

Genes (24): ABCA12, ABCB8, ANKIB1, B4GALNT4, C7, CACNB2, CAGE1, CCDC82, CLGN, CLSPN, COL11A1, DAW1, GNL3, ITIH1, LRRD1, NEK4, NME8, PCSK5, PIK3R5, REST, SNX14, STIMATE, STIMATE-MUSTN1, TAS2R38
Column: 41598_2026_35239_MOESM1_ESM.docx-0-Gene_1

Paper: PMC12886760
